Paper: PMC9417996
Source: Rummagene, which extracts columns of genes from supplementary tables. Genes are given as human symbols even where the study used another organism, and not in the table's order.

Column: 41375_2022_1651_MOESM1_ESM.docx-0-GENES
Caption: in T-cell acute lymphoblastic leukemia (T-ALL) among 14 human lymphoblastic leukemia cell lines (Fig. **1A**)  Supplemental material
Genes (397): FARSA EEF2K GBA2 SDCBP2 OSBPL5 CLIC2 VARS2 JARID2 ATP7B ZNF276 EYA3 CASC3 TULP1 CMYA5 RNF4 MAPRE3 NOMO2 SMG5 DDX19A MPST TNRC6B GAL3ST2 GALNT13 GRIN2C GFOD1 CDH26 SYDE2 KIF26A FOXP4 NUTF2 PRKCA AUTS2 RNF44 ESPL1 CANT1 EMD MYH10 AK4 POMGNT1 DCPS ZNF768 FBXO44 GATAD2B PHF20 EPHB6 MAP2K3 B3GAT1 MON1B LMTK3 HDAC7 MAN1C1 TOP1MT DLG5 TRIM41 FBXW4 PNPLA6 OPA3 PRMT1 PASK PTPRN2 FAM184B SLC25A53 TM9SF4 TRIM52 ZBTB7A DPF2 CSNK1G2 CLEC16A RUNDC1 RASSF5 MCM3AP DPP3 SLC30A8 BRD4 DENND11 UBE2O N4BP3 SYTL1 DNAAF5 EPHB1 TERT ABR TWF2 PGPEP1 H4C9 ARHGAP31 ALMS1 TECPR1 DPYSL2 CASP4 SVIL MINK1 CMTM4 COA1 MED25 TBC1D8 AHNAK FXYD2 PMM2 CDK2AP1 NPEPPS SASH3 CARM1 ZMIZ1 LRP5 PRKRIP1 MLXIP ABCG1 RAD23A EFNB3 LIG1 VIPR1 ARHGAP4 TBC1D25 TMED4 GMPPB STK40 UBE2R2 HS6ST1 COG8 ASH1L NUP93 CCS METTL3 ABCC1 ARF1 ULK1 NATD1 WASF2 ZNF814 TCF3 BAIAP3 SNRPG PITPNM3 TPPP TTBK2 HELB SLC25A45 HDGF LSAMP ICAM3 ZKSCAN1 MBOAT1 POLD1 SLC12A7 TTLL3 PHF21A BCKDK CC2D1B KLC2 WDR59 NFATC2IP UBASH3B CLK2 GAS6 PGS1 ACOX3 DIPK1B ACSS1 HOXA3 USP19 SREBF1 CIT VCL PRPF18 PAPPA POLR3E CHD8 COMTD1 POMT1 GRIPAP1 GSE1 PEX5 ZNF792 RBMS2 PRR5 S100Z ESR1 RPL37A DBNL DPF1 SAMD1 COMT ZNF236 RREB1 FHIP1B NPRL3 ALKBH4 KIF27 RPL11 GP1BA AIFM3 GHDC EML3 CTDSPL TSHR NFX1 SHISA5 NFATC4 KIZ ABTB2 ZNF573 CUL9 DUSP7 AGAP3 TSPAN9 TRAPPC12 RTEL1 ADAMTS10 CLCN7 CLMB CRELD1 MYO1C BRAT1 PIP4K2B PRPF40B ATXN7L1 PDE6G PHC1 DCAKD TPCN2 PALD1 CGN KDM4B TAF6 GIGYF2 PTMA CHD3 TPCN1 NBPF9 ANGPTL6 CCDC74B KMT2B CCDC142 NR2C2 TNPO2 PIGG REPS2 TRMU RAVER1 MTHFR HEXIM1 AHCYL2 MATR3 CCDC57 LPIN3 MAGED1 HIPK2 SBF2 ATG4B LARP1 PTOV1 PNKP ESPN GALNT2 IQCE TRPV1 ATP6AP1 FBXO10 MMP25 SPEN OTOF MTMR3 MLLT1 TNRC18 HDLBP ARHGEF1 TRABD ECE1 SIK2 WNT3 EIF3G STK25 TICRR ZSWIM6 QRICH1 CLSTN1 CEP85 TYMP EMC1 PHF21B DVL2 KAZN PTPN23 ANKS6 ZNF710 COPE ITGB2 HARS1 HEATR5A LRPAP1 TCAF2 PLEKHA7 CIRBP GFRA1 GBE1 ANKLE2 GRIN2D SPTBN4 GPR153 ADAM22 CSTPP1 TNK2 GPC1 GPR108 LRWD1 DDX17 ENTREP3 UBAP2L SNED1 SZT2 ARHGEF17 TSPAN14 FRMPD3 RBM15B PIWIL4 WDR20 POLR2A ZNF316 TRAM2 RCOR1 RAB7A ZDHHC8 NELFB LRCH4 DAB2IP ST6GAL1 ELP2 SPATS2L ABCB8 ZXDA CDK9 MBD6 RPL38 IRAK1 WWOX GALNT10 PRR14L TET3 AAMP RNF187 EVPL KCNE1 CSNK1D ATP1A3 SPON2 FADS2 R3HDM2 CREBZF AHRR SLC2A1 PRKACA MAZ TCF7 CORO1A RUNX1 SNTB2 ACAP3 EPN1 SLC22A23 PTK2B EHBP1L1 PPM1L ZER1 LRSAM1 DENND4B ZNRF3 PHYKPL MYH7B NCOR2 MFGE8 ENO2 PPP6R2 PLAC9 AGAP1 TBC1D24 CLDND2 CLSTN3 DPP9 TCF7L2 CNOT12 SYMPK MKNK2 FAM13A EBF4 FCHO1 GBF1 LEMD2 FAM219A PABPN1 PDZD4 P3H1 SUMF2 RABL6 ARB2A RPS6KA2 HSF1

Column: 41375_2022_1651_MOESM1_ESM.docx-0-GENES_1
Caption: in T-cell acute lymphoblastic leukemia (T-ALL) among 14 human lymphoblastic leukemia cell lines (Fig. **1A**)  Supplemental material
Genes (399): EXOC4 TLE3 DALRD3 XYLT1 ARFGAP1 ZNF333 PDXK NTSR1 STAT5B CDK4 SGSM2 KIAA1210 GRAMD1A PTTG1IP U2AF2 ZBTB16 DDX24 B4GALNT3 B9D1 KLC4 BRD1 OPCML ERICH1 SEC16A HECTD3 TMEM63C SCG5 C1orf35 MYO19 SRGAP3 PFDN2 CORO2A FOXO4 FOXM1 WWC3 CHLSN LRRC27 PC PTPRE CRTC2 RIN3 HIVEP2 BAZ2A SHANK1 FMNL3 ATG9A RALGDS ADISSP KDM2A PKM DHCR24 ZNF500 NFATC1 TSPAN11 MSL1 TEAD1 TBCD STK35 USF2 TMEM129 GPSM1 CDIP1 GEMIN4 ARHGAP33 ANKRD52 SCLY STAB2 NOL4L SAFB2 FKBP14 NUP214 NONO BTBD2 CLIP2 OAZ2 LMTK2 ZNF160 AGAP2 ZMIZ2 FADS3 SRRM1 ADTRP TTC24 CDC42BPB MPRIP PARP10 CELSR1 LPCAT1 PHF1 NF2 HHIP GANAB HCFC1 MAGEF1 GRM4 ODF2 MTOR MYPOP NAV2 AARSD1 EBP ZNF8 DTYMK AKAP8L RPL8 DGUOK GJC1 CLPTM1 MAP3K6 ANKMY1 CAMKMT SKI TBC1D9B RCSD1 TTC28 MEGF11 B3GALNT2 SRM RNF126 SARM1 TSPO2 B4GALNT4 CIRSR LAMTOR1 PLOD1 ANAPC5 LTB4R PAK4 RNF34 PML FSD2 SLC41A1 RALGAPA2 PLCG1 ZSCAN25 NDUFB10 FDXR NCKAP1L TRIM39 C1orf226 MECP2 LRRC14 NRBP2 ANKFY1 NME4 PDE1A EHD1 FLNA KCNC1 PRR12 CCNK RNF31 TCF7L1 MAST2 GPC3 ZNF516 ZFP36L2 APBA2 SCARB1 BCOR RAD54L2 WDR88 MAPK8IP3 PSD4 RPL7L1 PSMB10 HERC3 CORO1B AFF2 PMVK TRIM14 NDUFAF3 PRR5L IQSEC1 SRSF4 HNRNPL SLC25A35 MGRN1 MAMLD1 PPME1 SPTBN1 PSD3 SNRPN ANXA4 ANKH APEX2 TACC3 ADAR MYL6B RPS25 SEC24C SETD5 DFFB HR INPP5D KHNYN GLOD4 CDH4 FTO MRPL23 CDS2 THBS4 FAM222A SLC6A6 KDM2B ZNF142 NCKAP5L KLC1 MYH11 ZNHIT1 RBM19 AXIN1 RPAP1 ANXA6 RAPGEF1 BSN PDLIM7 POLN MED15 REXO1 TIMM21 NDUFA3 PFKFB3 FNBP1 STX4 SMCR8 MAP3K10 TAPBP ADAM17 AAMDC RAB40B PBX2 RNF145 NOSTRIN ELK1 TRIM5 CALCOCO1 BAIAP2 CHMP4B ALG12 RHOH IGLON5 ARHGAP44 PTGR2 CYP2W1 COX6B1 STK11 SEC13 TRIO ABCA4 NMT1 RPS6KA1 PODNL1 CBFA2T3 PLEKHA2 ARAF CBL PDIA4 RNPEPL1 CROCC ZXDC MSI2 BBLN HDAC6 SNRPA ARHGAP17 HERC1 LETM1 C12orf43 AIP GABBR1 LGALS3BP TUBG1 TNXB KIFC2 TUBGCP2 HSPG2 LLGL1 CDK18 UBA1 SIL1 HAGH SNX30 NLRC3 UNC93B1 STRN4 CSK ZNF318 NCLN ABI3BP GNA12 TMEM243 MAST1 ELAC2 CC2D1A CEP131 SSU72 SNX12 AGPAT4 FOXK2 CHD5 GRK5 FAM32A AEBP1 FASTKD4 ENKD1 SYNE1 PROSER3 PSKH1 MAFK NFE2L1 TXNDC12 SMARCA4 DGAT1 BACH2 DIP2A ZNRF1 SMAD3 HMBOX1 PGK1 SRCAP PRDM2 SPNS3 RPUSD1 USP30 PLEKHO2 WIZ SETD3 KMO SLC2A6 CLIP3 SH3GL1 P2RX1 WBP2 SEC61A1 PPP2R5D ZGPAT PLEC DHRS4 SCAF4 NOVA1 AP3D1 PLXND1 PLXNA1 POLR3D ZNF668 SFI1 POLD2 ATXN1 CASZ1 ARAP1 CACNA1A PER2 MIDEAS ZBBX NPIPB15 NDUFV1 BAG6 EWSR1 COL26A1 USP7 TAF15 YEATS2 CMIP PLXNB2 UFSP2 CCDC33 MEN1 CPNE1 ZNF490 STAT2 USP11 UNC13B UBR4 ARIH2 CEP164 ARRDC1 EIF5AL1 PPARD WDR19 ERH ITGAL MYDGF PLD2 APBA1 HEATR4 RELB C2CD2 MROH1 MCM7 SLC38A7 RELA ABLIM1 SLC38A12 FOXK1 SNRPA1 FBXO36 ARK2C TRO

Column: 41375_2022_1651_MOESM1_ESM.docx-0-GENES_2
Caption: in T-cell acute lymphoblastic leukemia (T-ALL) among 14 human lymphoblastic leukemia cell lines (Fig. **1A**)  Supplemental material
Genes (398): SS18L1 APMAP MTMR14 PLEKHM3 GTF3C1 RPL36 ARHGAP23 LENG8 INPP5E TANC1 AZIN2 FOXJ2 MAP2K6 DPP6 PKD1 BACE2 MAPK12 RORB TOLLIP GON4L FBXL16 POLR2F XXYLT1 AGPAT3 SURF4 EPHB2 SLC25A16 ATXN2 TEKT5 SACK1H RGS6 ZNF862 JAM3 WDR5 SPATC1L PACS1 FBXO46 RRBP1 SEC22A LDB1 PODXL ANKZF1 KRTCAP2 TRAPPC9 PCBP1 CLASRP RBL2 AKR1A1 ADAMTS17 POMT2 DGCR2 GAS7 MLC1 GRK6 CDH2 MLLT6 ZFYVE28 UBXN1 GNG5 KDM5C VDR CENPT SCRIB GGA3 ATG7 ZNF646 ITFG2 METTL22 CABLES2 NACC1 RBM42 HMG20B ZNF517 ABHD17A NFATC2 C2orf15 RPS2 AGO2 EXTL3 TVP23A IFT43 MAN2C1 SEMA3F SLA DBN1 FGD3 CHD6 BCL9 MXD3 LAMC3 FAM168A SCMH1 ZFYVE27 PHAF1 HECTD4 CACNA2D2 ACTN4 ARHGAP11B ZNF121 SMTN SERF2 SH3PXD2A KMT2D PPFIBP2 ZNF512B DISP1 NACC2 PRCC PPP1R37 ALKBH2 ZNF740 PNKD GAA SAMM50 ACTR1B RASGEF1C GTF2E1 TTC7A KREMEN2 TTC17 MVD GUCY1A2 NDUFA13 ARL2BP CSPG4 PDE4A ZHX3 SCAMP3 KCNG2 BBS12 SIRT2 TEP1 FAM227A MTR PKP4 CBX6 COL11A2 TMEM63A MPP2 MLYCD TULP3 SLC38A10 DNPH1 MRPS5 NIPSNAP1 B4GALT1 ATP2A1 CREB3L1 FAM156A HGS CERS4 SLC35F4 ZC3H3 C18orf32 FKBP8 NISCH MLEC TOP3B POU2F2 P4HB EVL COX19 PHF2 ASS1 NDRG1 CECR2 KANK4 FBXW5 RNASEH2C UBXN6 ZNF429 DBH GLRA2 PSMB1 PTPRK TSPYL5 SMARCD2 CEP112 HSH2D XRCC3 EEIG1 HIPK1 SF3A1 HPS4 GUCD1 TRPM2 EFCAB5 CARD14 ZNF598 TRIT1 NEU3 BAHCC1 NECAB3 DNAJC12 NID2 MIIP NELFA ACTL10 MAN2A2 TAF8 CRKL SCO1 SCAF1 FBXW7 BRI3 DRC5 CIZ1 SGSM3 SLC7A6 LZTS1 PRPF3 ZFP90 PRRC2A TAX1BP3 DOCK3 LPCAT3 HMGA1 DDX39B ATP13A1 FAM53A FBXO21 SETD1A AMER1 NMRAL1 CASK PPP5C NUP210 NOC2L ZNF875 TRIM27 ANO8 HMGXB3 DGKZ CHCHD3 MIER2 FPGS CACNA1C EML2 DTNB EGLN1 ATN1 NAT10 RHPN2 AKNA ACYP2 OGFR H3C11 PLEKHG2 ZNF219 PGAM1 MRPL52 ZMYM3 GRIN3A MED9 SLC4A2 PRR36 LIN7B PEX13 TFEB MTFMT EHMT1 NKX2-1 ADGRG1 BRD9 KIF22 PLEKHM2 RAB35 NHP2 LPIN1 PI4KA GUK1 PKMYT1 ZBTB38 SSH2 RPTOR ICA1 ARHGAP30 CRY2 GAS2L1 AFF1 ZC3H18 ZNF397 TXNDC11 UBE2Z SNAPC3 IL12RB1 E2F1 SNRNP70 CLUH TECPR2 XPO7 PDCD2L CCDC146 WDR27 SYK ZNF831 WAS UNKL KLHDC4 STXBP1 UBE2I HIF1AN TNKS SLA2 ABLIM2 SLC16A3 FBLN2 CYP2A6 RANBP10 KIAA1549 IL6R RBCK1 NEK5 LRIG1 IQGAP3 PIP5K1C FAM78A LSS KCTD15 ANKRD11 GNL3L CACNB1 MYO9B UQCR10 NFKBIL1 RAB11FIP4 TPD52L2 PEAK1 MED13L ARHGAP1 CCNYL1 RAB44 UNK NIBAN1 ABCC5 TSC22D4 ADD1 NAALADL2 GORASP1 ACAP1 MYH9 KDM6B MSS51 MECR ATG2A CDC34 TRIM8 SDHA TANC2 AKT2 VPS9D1 IGF2R METTL16 SERHL2 SERPINA10 WDFY2 CAPN15 HEXD FZR1 RABGAP1 DNM2 MIDN TARDBP SLC9A8 CTSD PPP1R8 POLR2J HAUS5 MEGF8 GRK4 CCDC93 SUN1 CTDP1 MIMS1 DRP2 SNTA1 RHD CAMTA1 PLCB2 ARID3B SLC26A11 PIH1D1 MST1 SFT2D2 CTBP1 DLST PIGL GLIS1 LIMD1 CAMTA2 DAGLA ABL1 CYFIP1 POLRMT INTS1 GLB1L3 MFSD12 BCL11B

Column: 41375_2022_1651_MOESM1_ESM.docx-0-GENES_3
Caption: in T-cell acute lymphoblastic leukemia (T-ALL) among 14 human lymphoblastic leukemia cell lines (Fig. **1A**)  Supplemental material
Genes (400): ENTPD4 CACNB3 LRFN1 NBPF14 ZNF467 ESYT2 SLC26A6 ANKS1A COL27A1 ARRB2 IL17RC ZFAND3 CSRNP3 GRAMD4 CDK16 VARS1 POLG VAV2 DNM1 CLCN2 CCDC136 THRA MED28 FAT2 DISC1 RNF220 EP300 ATP2B2 APEH MCM5 SLC29A4 DDB2 RNF213 ARFRP1 NUDT16 DGKD ZDHHC24 TBC1D10C COPG1 CRACD SUFU MTMR4 ZNF384 HERC2 CPT1B NIBAN3 HUWE1 BEGAIN TEKTIP1 TCERG1 EDF1 UBL5 NDUFS6 AMPD3 PSMA1 TMEM39B RUVBL2 CD151 BCAS3 LTBP1 PRRC2C ADSS1 NINL CLCN6 RPL35A THOC3 MBD3 SF3A2 STK11IP PPIB CP PPL MAFG GARRE1 SEC31B GLG1 SOCS7 MYO18A FBXL20 EPHX2 ANO9 AP5B1 PRRC2B ILF3 SERPINF1 IRF2 SIDT2 EMG1 DENND3 ABAT IMPDH1 CNTROB ACSF3 SERINC5 CAD MYO1G LHB PPARGC1B BLMH PXDN ELAVL3 RBM33 ABHD2 CREBBP NDST1 CSNK1E TMOD2 MED24 HDAC11 COX17 HIP1R STMN3 FNDC3B MTCH1 RBM5 IL17RA PPP1R12B MAVS DDX54 BRSK2 IFT20 SIPA1L3 ZFC3H1 SKIC2 TXLNA UBE2M FPGT-TNNI3K LCK ZNF518B MEGF6 RNPS1 DICER1 TANGO2 LIN52 CTDNEP1 ASIC1 LDLR GNG7 MARCKSL1 BOD1L1 CDYL KIAA0319L FHIP2B ALKBH5 LEPR SAP130 SURF6 CPSF1 MAPKBP1 SIN3A PITPNM2 ITPR3 CHST12 MGAT5B CSAD PIN1 DYNC1LI2 SLC38A5 ZNF343 POLE SDHAF4 RANGAP1 MDM4 TRRAP TAF11 FRMD4A EML6 TTI1 SUPT5H NOTCH1 AAK1 TYRO3 CSNK2B KCNH2 GOLGA3 ATP6V1F UBE2H PIEZO1 PTGR3 PPP1R9B DDRGK1 BRD3 PPFIA3 ZAP70 KDM4C ATXN7L3B KAT8 DAAM2 BRF1 CTNND1 DAZAP1 APPL2 OTUD7B ACTN1 NFRKB SYNGAP1 BDH1 KCNAB2 RPL18A POLM DEAF1 SSBP4 ORAI1 GLYCTK DNAJC5 PXYLP1 QPCTL KCNIP3 LTBP4 RHPN1 LRIG2 CNNM2 TSSK4 OS9 FLYWCH1 SATB2 SLC45A4 PFKP VDAC1 PTPN6 C2orf68 DDX41 RPLP2 CD81 ITGA1 DIDO1 ALDH2 TOP3A BTNL9 TARBP1 NBPF12 SLC4A8 DCAF8 TTYH1 PRKCSH PTPRS ZNF346 MBTPS1 STX5 JMJD6 AGRN ASB13 ITPK1 TRPC4AP DNASE2B PIK3R6 NOL6 ADGRL1 SWI5 RPS9 ATP11A AKAP1 GRID2IP PRKX IGSF3 TONSL LRRC45 KCNN1 PYGB CLMN IGFL4 SFXN5 PABPC1L MZT2B USP49 CHSY1 ZHX2 NCAPH2 UCK2 ZNF843 RAP1GAP FURIN NR6A1 POM121 MYO9A TAGLN2 CCDC88C SLC66A2 OSBP ERN1 ARVCF BSG CATSPER2 TRAK1 REEP1 RAB43 RIMKLA RUSF1 HIVEP3 CYTH3 TBC1D2B DACH1 MBD1 TYK2 TBC1D10A TTLL12 ZBTB8A PBLD MYRF ADAMTS13 INPP5A AK2 AMBRA1 GALNT16 AARS1 AMOTL1 LZTS2 CD6 PHF13 RHOC DRAP1 ADAMTS7 KLF16 EMC10 IDH3G CLIC6 TMEM63B ARSA DENND10 PDXDC1 CX3CR1 MVB12B WNK2 BABAM1 H4C16 SCYL1 TMEM44 SH3BP2 DDR1 SIN3B DCP1B CDK10 SLC39A11 ARID3A BTRC SUSD6 HNRNPUL1 CARS1 AKT1 ARHGAP27 TMEM120B SLAMF1 IGFBP2 AGO1 EPN2 CPSF4 PCNT BECN1 CABIN1 PPIA GOLGA2 TAF1C HK1 COL6A6 SETD1B MRPL48 ATXN7L3 AMPD2 VPS13D FAM120B CDH3 XPNPEP3 PACSIN2 AKIRIN2 MNMIP1 SBK1 SUN2 RNF157 INCENP FCGBP NDUFS5 ENO1 ST3GAL6 IFI27L1 MAGOH PACS2 LRP8 COL25A1 MAPKAPK3 ULK3 PTBP1 ACACA GGT7 ZBTB25 MCF2L ZNF212 CD5 SPOCK2 NDUFV3 RPL37 FUZ WTIP CYTH1 MTA1 GOLGA6L4 PKHD1 PDCD6 ATF6B APC2 IFT140

Column: 41375_2022_1651_MOESM1_ESM.docx-0-GENES_4
Caption: in T-cell acute lymphoblastic leukemia (T-ALL) among 14 human lymphoblastic leukemia cell lines (Fig. **1A**)  Supplemental material
Genes (399): ARHGEF7 ZNF324 ZCCHC14 RBFOX2 JPH3 PFKL SIGIRR MYBBP1A IMMP2L CHD7 ZC3H7B CHTF18 PWWP2B ERGIC1 RXRB ZNF362 USP5 GNAL FBRSL1 PPP1CA AACS CD3D TUB POFUT2 PRPF8 PLCB3 PSMF1 TLN1 STK36 STARD9 CD247 FYN TOMM7 SP9 GLDC UBTF FGFRL1 NFIX TSPAN15 NBPF19 PDE1B FUS SAP30 PSMD3 RAB40C IDUA TP53I11 ZNF445 BRSK1 TBC1D13 TNFRSF14 SNX27 PEX11G MADD MZT2A GPR107 CPNE2 VPS51 STARD3 NEURL4 NPLOC4 RAI1 ROBO1 POMGNT2 B3GAT3 SLC25A37 PRMT5 MICAL3 XAB2 ANTXR1 KIAA1958 H1-0 SYVN1 ZSCAN29 TMEM184B BAP1 DLG4 GRID1 RNF169 DNAH7 ZNF592 SMYD3 UBE4B CPNE7 SIPA1 CCDC85C PLD3 POLDIP3 SMG6 CBX2 SLX9 TBC1D20 PSMB3 LGR6 ERCC2 CD3E SCAMP2 IST1 STIM1 SPC24 KIAA0513 RNF150 FBXO41 GPR87 NPHP4 RALGPS1 DCAF7 MCCC1 PPP1R3B PPIP5K1 TMEM164 MAML1 INO80E PTPRD ARPC1B MYO5B ST3GAL1 ACAD8 LZTR1 PCGF3 ZZEF1 TAF4 MAP2K2 CHD2 CACNA1H HDAC4 KAT6A ELOVL6 ZNF687 PDPR WDTC1 NDUFA6 RPAIN RNF10 ACOT8 ABCD4 HOXB3 TNFRSF12A FRMPD4 SNAPC4 INPPL1 HYAL2 TET1 HK2 AP1M1 ASB16 ZNF605 MTCL2 KIF21B LGMN TOM1L2 SLC37A2 SCAP ATL1 SUMO3 GLB1L2 PEX14 MADCAM1 POM121C CYB5R3 GNA15 CMC1 MAP3K13 SEC24B PLXNA3 USP42 CCM2 TXNRD2 GAPVD1 SMAP2 ABCD1 SND1 RNF24 ADGRB1 RNF40 LRRC20 CASKIN2 PAN2 ILRUN STXBP2 ANKLE1 LONP1 SLC31A2 KCTD17 ADCY1 NGEF ATP8B3 GOLGA6L10 TCEA2 PHKA1 NCAPD3 DNMT3A MRGBP AQP3 ABTB3 SSBP3 FN3KRP EHMT2 ZNF562 EXOSC5 SPTAN1 SNAP91 CPLX1 RAB1A FBXL2 RNH1 TMED9 GTSE1 VAMP8 FDFT1 SPAG9 SFMBT2 FAT1 WSB1 CCNL2 PDE6D PPP1R16A GPATCH2L ATP2B4 MYO10 C1orf216 CUEDC1 POLH RBM10 NADK FYCO1 AHDC1 OTUD5 KLHL29 CELSR2 SLC25A39 PPFIA4 DOCK2 MARK4 SHANK2 EHD4 CACNA1I DNAH17 DESI1 BSCL2 RECQL4 PCSK4 CDK5RAP3 SGTA GAK TSNARE1 CDHR5 TOR1B MATN2 STAT3 ZBTB7B KIF13B ELL MED29 EXOC7 EXOC8 IGF1R MAPKAPK2 ATP2A3 RNF39 ARHGEF2 MAX ADCY3 HOMER3 F11R GYS1 LRRC4 PPP1R35 NIBAN2 CES3 ZNF337 KSR2 SRRM2 CXXC1 EIF6 LMNB2 ARHGAP35 LRRK1 WNT8B CTTN SH3BGRL3 MOB2 KCNC4 CHID1 THOP1 ATRN KHSRP PDE4DIP TFCP2 LUC7L GPR137 VASP WDR62 PKN1 TMEM259 TNRC6C VWA7 XRRA1 NAA38 GLYR1 PROC ENTPD6 DTX1 ZNF292 WNK1 MORN5 FBF1 AHCY TMPRSS6 PTMS SATB1 TCF25 ST3GAL2 NCR3 MED16 COX14 HMOX2 SOX5 CCDC22 TRERF1 BCR ACKR5 SRF DHX34 POU2F1 HGD OLFM2 FBL ATG16L2 CLK3 CMTR1 ZNF496 KMT2E TEX2 TUBGCP6 BOP1 PPIL6 MAP3K12 ACADVL SLC25A22 MRPS26 ZNF71 CCDC28B PLXNB1 SLC2A13 CORO1C PUM1 TKT ZRANB3 FOXJ3 CYB561A3 TAOK2 UQCRQ PI4KB FBXO34 PHC3 TTYH3 NCOA3 CHMP1A SYNRG ABCB6 NBEAL2 PCIF1 SUGP1 KLHDC3 CCAR2 CHST11 ING5 PARP12 ACLY MAP4 CCND1 LMBR1L MAU2 TSC2 TIMP2 XYLT2 PTPRF FILIP1 ADCY7 AMFR LONP2 KCNQ3 WASF3 RADIL EFCAB6 TRAF3 CELF1 NDUFB11 NDUFB7 UNC45A TNFRSF10B EIF1B CUX1 ACTR1A PDE2A ALDH16A1 SMPD4 PPIL2

Column: 41375_2022_1651_MOESM1_ESM.docx-0-GENES_5
Caption: in T-cell acute lymphoblastic leukemia (T-ALL) among 14 human lymphoblastic leukemia cell lines (Fig. **1A**)  Supplemental material
Genes (309): VGLL4 DHX38 VPS26B DHX16 TSPAN18 ATG16L1 CCDC167 KAT2A LARP4B KIAA2013 COA5 MAPT MAML3 SLC6A8 GOLGA1 ZNF444 CIC UBE2V1 PTK7 UVSSA LYST LRRC61 TFB1M PCSK7 ANKRD27 RASSF7 FAM3A BCL2L1 SNAP23 NTHL1 CPNE5 CNOT3 P4HA1 MYLK SART1 HEG1 SOX12 RTN4RL2 TRAF7 ANXA11 TMUB1 ACO2 MAP1B PRDM16 EZH1 IKZF1 PANK4 TFPT BOLA1 SLC9A1 ELOF1 FLNB COLGALT1 GNAO1 HIRA MRPS15 GXYLT2 NUP188 TNS4 PLEKHM1 ATP13A2 CHAF1A GRHPR KDM5B DIS3L2 RASA3 KLHL11 ZNF609 MATCAP1 APOL2 DHPS VILL FMNL1 NFKB2 DHX30 KDM7A ADARB1 SUGP2 MSH5 GIT1 FAAP100 LIMK2 GGA1 PHF7 DCUN1D2 MKRN1 TRIM56 SPEG SEMA4D EMID1 TELO2 SNX1 ST3GAL3 SLC35H1 FGD5 NUTM2D STK10 EP400 C1orf174 PRPF6 PHACTR4 FBXO42 FBRS CCDC69 R3HDM1 NOTCH3 LMAN2 REXO4 TRIM28 LRP1 UNC13D MGAT5 CLTCL1 PFN1 URB1 RPL35 DNAAF9 G6PD FNBP4 CREB3L2 TMEM255B FLII BICD1 CDC25B AP2A1 TSC1 POR DUS1L DDX49 ZNF16 PKIG RBM6 SUPT6H KLF13 RPH3AL LGR4 PPRC1 RECK ZBTB48 MAP4K1 SNAP47 APLN TCP11L2 TNNT3 LUC7L3 USP10 DENND1A CEP250 DHX58 TSHZ1 LPP IGLL1 GIGYF1 SCUBE1 SDR39U1 MAN1B1 FAM193B SH3GLB2 ZSCAN2 KIFC3 SRSF5 MXRA8 HTT PIDD1 KDM3A NPHP3 CNNM3 APOBR SLC25A44 B4GALT5 PHRF1 ADGRB2 FOXN3 MINAR1 DIAPH1 SMAD6 ZNF827 BFAR LRP10 KCTD13 AP2B1 CES4A IGSF9B ROBO3 BCL9L CYTH2 GTF2I RGS12 FAAP20 STRADA FKBP15 SFSWAP NUMA1 SLIT1 DOT1L SLC35F2 DHX8 ELAVL1 FAM47E CCDC12 LGALS9 MBD5 BCL7A EIF5A PLEKHF1 KMT2A ALDOA MICALL2 NOTCH2 RPL12 BMP8B PHF19 DCTN3 KMT2C CLPTM1L SIVA1 PRPSAP1 KIF1C IPO13 MTCL1 ACIN1 IKZF3 VPS37B BAHD1 SPATA32 NADSYN1 ZBTB40 SIRT4 MAP1S TRIM25 RAB4B PHACTR1 GSDMD THAP4 NAV1 KATNB1 VEGFB HYOU1 LRRC41 IGF2BP1 UBASH3A HPCAL1 MAST3 ALDH18A1 RNF144A AP5Z1 PIGQ AP1B1 RAB11FIP3 VPS39 IFNAR2 VPS53 NHERF1 CFL1 DNAJA3 UBAC1 PLA2G4C PRKAR1B WIPI2 RERE MED12 SBF1 BYSL ZNF460 HIC2 CLASP1 LASP1 ATXN2L CAPN1 SREBF2 NFIC ZBTB17 KIAA0753 PPP6R1 ARHGDIA RANBP3 MOB3A CLN8 SLC22A14 SAMD4B JAKMIP1 SMARCD1 ALG3 KY PITPNM1 ZNF7 EIF4H DTD1 P2RY13 TNIP1 FUBP3 MOV10 PPP1R12C NCOA6 GSK3A GTPBP1 TAF1 SCD CHCHD6 PIAS4 ACBD4 CACNG8 SPIDR PHF8 KATNIP TMPRSS5 OBSCN D2HGDH PER1
